Paper: PMC13545642
Gene lists read by software from the paper's tables and supplementary files (Rummagene). Names were converted to human gene symbols, whatever the organism studied; row order is not kept.

Column: ENE-33-e70741-s003.xlsx-List_of_STs-Sheet_name
Genes (12): CD82, IL24, CRYBG1, SDCBP, CADM1, ST13, ST14, KLF6, DENND2B, ST7, MMP11, RECK

Column: ENE-33-e70741-s003.xlsx-ST1-Unnamed_3; ENE-33-e70741-s003.xlsx-ST2-Unnamed_6
Genes (311): PVR, TFF3, GGT5, SULT1A1, IL10RB, SPP1, PSG1, CCL11, CD93, IL17RA, CXCL11, TNFSF12, MB, FUT8, CX3CL1, PRTFDC1, IGFBP1, TFPI, CTSD, PMVK, IL5, CEACAM3, EGFR, CXCL8, LTA, DNER, CNTN1, IGFBP7, VEGFA, MMP3, RBKS, GPNMB, IL18, CD163, ISLR2, IL1R2, IL7, ADA, CLEC1B, EZR, MMP10, MDGA1, TNFRSF21, NAAA, KYNU, CDH3, CPM, OSM, EIF4B, ITGB2, NTRK2, ANXA10, ABHD14B, CRTAM, CCL19, EDA2R, GFRA3, CDH17, TNFRSF1B, CPA1, STAMBP, GBP2, TSLP, FKBP7, SMOC1, DEFB4A, TMPRSS5, ATP6V1F, EPHB4, TIMP4, TPPP3, IL32, KIRREL2, CLEC10A, CXCL6, NPM1, CXCL9, CTSC, PCSK9, SIRT2, CSF1, CPB1, LAT, IL4, IL20RA, PFDN2, DUSP3, RARRES2, CXCL1, CD274, MMP2, ADGRB3, IL3RA, AOC1, DPEP1, CCL24, NXPH1, TNFSF14, RNF31, ING1, VWC2, COL1A1, IFNL1, GDNF, ASGR1, SFTPD, TNFRSF13C, RGMA, CD38, KLK6, NGF, PSME1, MEPE, CHIT1, AKT1S1, CCL13, CTSZ, CCL15, FLRT2, MMP9, IL15, ACVRL1, TRRAP, NAA10, AXL, UBE2F, MAPT, LTBP3, PDGFRA, CD6, BCAN, AARSD1, DPEP2, TNFRSF10C, PLXNB1, PLAUR, EPHB6, CDH15, TNFRSF11B, VSTM1, TGFA, IFI30, GZMA, HSP90B1, IL6, PRTG, MPO, TNFSF11, ARTN, LXN, CLSTN1, LIF, PPP3R1, NDRG1, IL33, FCAR, FAS, IL6R, TBCB, IKZF2, FGFR2, CD33, ADAM15, SPOCK1, CSTB, CDCP1, CCL16, ICAM2, CCL28, DSG3, ECE1, HSPG2, ROBO2, NMNAT1, CADM3, TREML2, CD8A, CCL8, CXCL10, CD5, FRZB, SELE, DDR1, JAM2, FKBP5, PON3, CD40, CTF1, MSR1, PGLYRP1, SPON1, LIFR, CD244, CD300LF, ASAH2, LAIR2, CCL23, MAD1L1, PHOSPHO1, SLAMF1, TNF, BST2, IMPA1, CRADD, GSTP1, PTS, HGF, CD200, PTPN1, KLB, CCL25, FHIT, SRP14, NTRK3, EFNA4, ILKAP, CTSS, PAEP, NEFL, CCL4, MANF, KIFBP, KIR2DL3, PRTN3, LEPR, KITLG, EREG, CDH5, RGMB, LTBR, CD300C, TNFRSF1A, CCL20, PLXNB3, CARHSP1, CXCL5, HAGH, CNTN5, TUBGCP5, SCARA5, CD63, WFIKKN1, CCL27, ALCAM, IL2, IFNG, CERT1, SMPD1, TNFRSF12A, NCAN, CCL2, IL17C, SCARB2, IL17A, SFRP1, PI3, IL2RB, CXCL16, CCL7, TNFRSF9, HMOX2, EPHA10, GDF15, SMOC2, PECAM1, NTF3, SELP, TNFRSF14, TNFSF13B, S100A12, AZU1, AXIN1, RPS6KB1, FGF19, IL13, TNR, RSPO1, SCARF2, CST5, DLK1, NRP2, GP6, NRTN, CHI3L1, IL12B, GRN, WWP2, CD200R1, FABP4, PLA2G10, CSF2RA, UNC5C, ANPEP, CPA2, TNFSF10, SIGLEC1, CD302, CASP3, CDH6, MATN3, SNCG, CRIP2, LAYN, IL1R1, RETN, NBL1, CETN2, SCGB3A2, IL10, CCL3, DRAXIN
